Paper: PMC11472885
Gene lists read by software from the paper's tables and supplementary files (Rummagene). Names were converted to human gene symbols, whatever the organism studied; row order is not kept.

Column: iovs-65-12-18_s002.pdf-1-Antigen
Genes (11): VIM, SLIT2, PAX6, SLC1A3, DLG4, RPE65, ROBO1, PVALB, AIF1, GFAP, CD68

Column: iovs-65-12-18_s002.pdf-1-Gene
Genes (13): SLIT2, ROBO1, GLUL, VIM, AIF1, GFAP, PVALB, SLC1A3, DLG4, PAX6, RPE65, CTBP2, CD68
